Source: Rummagene, which extracts columns of genes from supplementary tables. Genes are given as human symbols even where the study used another organism, and not in the table's order.

Genes (22): ATG7, BAP1, CALM1, CALM2, EPM2A, G6PC3, GBE1, GFPT1, GSK3B, GYG1, GYG2, INSR, IRS2, IRS4, PCK1, PGM2, PGM5, PHKA2, PPP1R14C, PPP1R3B, PPP1R3C, PYGM
Column: cancers-12-02101.nxml--Symbol
Caption: a differential expression pattern in the monosomy-3 tumors regardless of the gene copy number (**Table 1**)  Human genes involved in glycogen synthesis or breakdown that are differentially expressed in the monosomy-3 tumors of the uveal melanoma (UM) cohort of the Cancer Genome Atlas (TCGA) studyAll Patients(n = 77)Fold ChangeGBE1GYG1GYG2ATG7BAP1EPM2AINSRIRS2IRS4PPP1R3BPPP1R3CCALM1CALM2G6PC3GFPT1GSK3BPCK1PHKA2PPP1R14CPYGMPGM2PGM5

Paper: PMC7463985
